Gene lists read by software from the paper's tables and supplementary files (Rummagene). Names were converted to human gene symbols, whatever the organism studied; row order is not kept.

Genes (6): MX1 CXCL10 CCL2 ISG15 CCL5 IFIT2
Column: jci-136-193354-s048.xlsx-Fig_2C-Unnamed_1; jci-136-193354-s048.xlsx-Fig_2C-Unnamed_11; jci-136-193354-s048.xlsx-Sup_F8C-Unnamed_1; jci-136-193354-s048.xlsx-Sup_F8C-Unnamed_13

Genes (7): CCL2 IFIT2 PPP2R2A MX1 ISG15 CCL5 CXCL10
Column: jci-136-193354-s048.xlsx-Fig_2F-Unnamed_1; jci-136-193354-s048.xlsx-Fig_2F-Unnamed_13; jci-136-193354-s048.xlsx-Sup_F8F-Unnamed_1; jci-136-193354-s048.xlsx-Sup_F8F-Unnamed_13

Paper: PMC12904717
